Paper: PMC12569634
Gene lists read by software from the paper's tables and supplementary files (Rummagene). Names were converted to human gene symbols, whatever the organism studied; row order is not kept.

Column: CB-007-D5CB00126A-s002.xlsx-Table_S1-Unnamed_0
Genes (994): A2M, AARS1, ABCE1, ABCF1, ABCF2, ACAA2, ACACA, ACADVL, ACAT1, ACLY, ACO1, ACO2, ACSL3, ACTB, ACTC1, ACTG1, ACTN1, ACTN4, ACTR2, ACTR3, ADAR, ADH5, ADK, ADSL, ADSS2, AGPS, AHCY, AHCYL1, AHNAK, AHNAK2, AHSA1, AHSG, AIFM1, AIMP1, AIMP2, AK1, AK2, AKR1A1, AKR1B1, AKR1C2, AKR1C3, AKR7A2, ALB, ALDH18A1, ALDH1B1, ALDH3A1, ALDH3A2, ALDH7A1, ALDH9A1, ALDOA, ALDOC, ANP32A, ANP32B, ANXA1, ANXA11, ANXA2, ANXA3, ANXA5, ANXA6, AP2A1, AP2B1, AP2M1, APEH, APEX1, API5, APRT, ARCN1, ARF3, ARF4, ARG1, ARHGAP17, ARHGDIA, ARL8B, ARPC1B, ARPC2, ARPC3, ARPC4, ASNS, ASPH, ATAD3A, ATAD3B, ATIC, ATP1A1, ATP2A2, ATP5F1A, ATP5F1B, ATP5F1C, ATP5MF, ATP5PB, ATP5PD, ATP5PO, ATP6V1A, ATXN10, ATXN2L, AZGP1, B4GALT1, BAG2, BANF1, BCAP31, BID, BRIX1, BSG, BUB3, BZW1, BZW2, C1QBP, CACYBP, CAD, CALD1, CALR, CAND1, CANX, CAP1, CAPG, CAPN1, CAPN2, CAPNS1, CAPRIN1, CAPZA1, CAPZB, CASP14, CAST, CAT, CAV1, CBR1, CBX3, CBX5, CCAR2, CCT2, CCT3, CCT4, CCT5, CCT6A, CCT7, CCT8, CD63, CDC37, CDC42, CDK1, CEBPZOS, CERS2, CFL1, CFL2, CHCHD3, CHORDC1, CISD1, CKAP4, CKB, CLIC1, CLIC4, CLPTM1, CLPTM1L, CLTC, CMBL, CMPK1, CNBP, CNN2, CNP, COASY, COLGALT1, COPA, COPB1, COPB2, COPG1, COPS3, COPS4, CORO1C, COTL1, COX15, COX7A2, COXFA4, CPNE1, CPNE3, CPS1, CPSF6, CRIP2, CRYZ, CS, CSDE1, CSE1L, CSRP1, CSRP2, CSTA, CSTB, CTNNA1, CTNNA2, CTPS1, CTTN, CUL4A, CUTA, CYB5B, CYB5R3, CYC1, CYFIP1, DARS1, DBN1, DDB1, DDOST, DDT, DDX1, DDX17, DDX19A, DDX21, DDX39A, DDX39B, DDX3X, DDX46, DDX5, DEK, DHCR24, DHCR7, DHX15, DHX30, DHX9, DKC1, DLD, DLST, DNAJA1, DNAJB1, DNAJC11, DNM1L, DPYSL2, DPYSL3, DRG1, DSG1, DSP, DSTN, DTYMK, DUT, DYNC1H1, DYNC1I2, DYNLL1, EBP, ECHS1, EEF1A1, EEF1A2, EEF1B2, EEF1D, EEF1E1, EEF1G, EEF2, EFTUD2, EHD2, EIF2A, EIF2AK2, EIF2S1, EIF2S2, EIF2S3, EIF3A, EIF3B, EIF3C, EIF3D, EIF3E, EIF3F, EIF3G, EIF3H, EIF3I, EIF3J, EIF3L, EIF3M, EIF4A1, EIF4A3, EIF4B, EIF4E, EIF4G1, EIF4G2, EIF4H, EIF5, EIF5A, EIF6, ELAVL1, ELOVL1, EMD, EMG1, ENO1, ENO3, EPHX1, EPPK1, EPRS1, ERGIC1, ERH, ERLIN1, ERP29, ESD, ESYT1, ETF1, ETFA, ETFB, EXOSC4, EZR, FABP5, FAF2, FARSA, FARSB, FASN, FBL, FDPS, FEN1, FERMT2, FH, FHL2, FIS1, FKBP1A, FKBP4, FLG2, FLNA, FLNB, FSCN1, FUBP1, FUBP3, FUS, FXR1, G3BP1, G3BP2, G6PD, GALNT1, GALNT2, GANAB, GAPDH, GARS1, GART, GBE1, GCN1, GDI1, GDI2, GFM1, GFPT1, GIGYF2, GLO1, GLRX3, GLS, GMPS, GNAI2, GNB1, GNB2, GOLPH3, GOLT1B, GOT1, GOT2, GPD2, GPI, GPS1, GRHPR, GRSF1, GSN, GSPT1, GSR, GSTM1, GSTM3, GSTO1, GSTP1, GTF2I, GTPBP4, H1-2, H2AC20, H2BC12, H3-7, H3C1, H3C15, H4C1, HACD3, HADH, HADHA, HADHB, HARS1, HBA2, HDGF, HDLBP, HIGD1A, HINT1, HK1, HLA-A, HLA-B, HM13, HMGB1, HMGB2, HNRNPA0, HNRNPA1, HNRNPA2B1, HNRNPA3, HNRNPAB, HNRNPC, HNRNPD, HNRNPDL, HNRNPF, HNRNPH1, HNRNPH3, HNRNPK, HNRNPL, HNRNPM, HNRNPR, HNRNPU, HNRNPUL2, HPRT1, HRNR, HSD17B10, HSD17B12, HSD17B4, HSDL2, HSP90AA1, HSP90AB1, HSP90B1, HSPA1A, HSPA4, HSPA4L, HSPA5, HSPA8, HSPA9, HSPB1, HSPD1, HSPE1, HSPH1, HUWE1, HYOU1, IARS1, IDH1, IDH3A, IFITM1, IGF2BP1, IGF2BP3, ILF2, ILF3, IMMT, IMPDH2, IPO4, IPO5, IPO7, IPO9, IQGAP1, JAGN1, JUP, KARS1, KCTD12, KDELR1, KDELR2, KHDRBS1, KHSRP, KIF5B, KPNA2, KPNA3, KPNA4, KPNA6, KPNB1, KRT1, KRT10, KRT13, KRT14, KRT15, KRT16, KRT17, KRT18, KRT2, KRT5, KRT6A, KRT6B, KRT7, KRT8, KRT80, KRT9, KTN1, KYNU, LAMP1, LANCL1, LARP1, LARS1, LASP1, LDHA, LDHB, LETM1, LGALS1, LGALS3, LGALS7, LMNA, LMNB1, LONP1, LPCAT1, LRPPRC, LRRC47, LRRC59, LTA4H, LUC7L2, MACROH2A1, MAGED2, MAP2K1, MAP4, MAPK1, MAPRE1, MARS1, MAT2A, MATR3, MCCC1, MCM2, MCM3, MCM4, MCM5, MCM6, MCM7, MDH1, MDH2, ME1, MGST1, MGST3, MIF, MOGS, MPDU1, MSN, MT-CO2, MTAP, MTCH2, MTDH, MTHFD1, MTREX, MTX2, MYBBP1A, MYH10, MYH9, MYL12B, MYL6, MYO1C, MYO1E, MYOF, NAP1L1, NAP1L4, NAPA, NARS1, NASP, NAT10, NAXE, NCAPD2, NDUFA9, NDUFS1, NHERF1, NIBAN2, NME1, NME2, NNMT, NNT, NONO, NOP2, NOP56, NPEPPS, NPM1, NPTN, NQO1, NSDHL, NSUN2, NUCLEOLIN, NUDC, NUMA1, NUP155, NUP160, NUP205, NUP50, NUP93, OCIAD1, OGDH, OXCT1, P4HB, PA2G4, PABPC1, PABPC4, PACSIN2, PAFAH1B1, PAICS, PALLD, PARK7, PARP1, PC, PCBP1, PCBP2, PCCA, PCID2, PCMT1, PCNA, PCYOX1, PDCD6, PDCD6IP, PDE3A, PDHA1, PDHB, PDIA3, PDIA4, PDIA6, PDLIM5, PDLIM7, PDXK, PEBP1, PFAS, PFDN5, PFKM, PFKP, PFN1, PGAM1, PGD, PGK1, PGLS, PGM1, PGRMC1, PGRMC2, PHB1, PHB2, PHGDH, PHPT1, PITPNB, PKM, PLA2G4A, PLEC, PLIN3, PLOD1, PLOD2, PLOD3, PLP2, PLS3, PMM2, PMPCB, PMVK, PNP, POR, PPA1, PPIA, PPIB, PPIH, PPM1G, PPP1CA, PPP1CB, PPP2CA, PPP2R1A, PPP2R2A, PPP3CA, PRDX1, PRDX2, PRDX3, PRDX4, PRDX5, PRDX6, PRKACA, PRKAR1A, PRKDC, PRMT1, PRMT5, PRPF19, PRPF8, PRPS1, PRPSAP1, PSAT1, PSIP1, PSMA1, PSMA2, PSMA3, PSMA4, PSMA5, PSMA6, PSMA7, PSMB2, PSMB3, PSMB4, PSMB5, PSMB6, PSMC1, PSMC2, PSMC3, PSMC4, PSMC5, PSMC6, PSMD1, PSMD11, PSMD12, PSMD13, PSMD14, PSMD2, PSMD3, PSMD5, PSMD6, PSMD8, PSME1, PSME2, PTBP1, PTGES3, PTPA, PUF60, PYCR1, PYCR2, PYGL, QARS1, RAB10, RAB11A, RAB14, RAB1A, RAB5C, RAB7A, RAC1, RACK1, RAD23B, RALY, RAN, RANBP1, RANGAP1, RAP1B, RARS1, RBBP7, RBM14, RBM4, RBM8A, RBMX, RCC1, RCC2, RDH11, RDX, RECQL, REEP5, RER1, RFC2, RHOA, RNH1, ROCK2, RPA1, RPL10, RPL10A, RPL11, RPL12, RPL13, RPL13A, RPL14, RPL15, RPL17, RPL18, RPL18A, RPL19, RPL21, RPL22, RPL23, RPL24, RPL27, RPL27A, RPL28, RPL29, RPL3, RPL30, RPL31, RPL32, RPL34, RPL35, RPL35A, RPL36, RPL36A, RPL37A, RPL38, RPL4, RPL5, RPL6, RPL7, RPL7A, RPL8, RPL9, RPLP0, RPLP1, RPN1, RPN2, RPS10, RPS11, RPS12, RPS13, RPS14, RPS15A, RPS16, RPS17, RPS19, RPS2, RPS20, RPS21, RPS23, RPS26, RPS27, RPS27A, RPS28, RPS3, RPS3A, RPS4X, RPS5, RPS6, RPS6KA3, RPS7, RPS8, RPS9, RPSA, RRM1, RSL1D1, RTCB, RTN3, RTN4, RTRAF, RUVBL1, RUVBL2, S100A11, S100A4, S100A6, SAE1, SAMM50, SAR1A, SAR1B, SARS1, SBDS, SCP2, SDHA, SEC11A, SEC22B, SEC23A, SEC31A, SEC61A1, SEC61B, SEC61G, SEC62, SELENBP1, SEPTIN11, SEPTIN2, SEPTIN7, SEPTIN9, SERBP1, SERPINB5, SERPINB6, SERPINH1, SF1, SF3A1, SF3A3, SF3B1, SF3B2, SF3B3, SFN, SFPQ, SFXN1, SHMT2, SKP1, SLC16A1, SLC16A3, SLC1A5, SLC25A1, SLC25A10, SLC25A11, SLC25A13, SLC25A3, SLC25A5, SLC25A6, SLC2A1, SLC3A2, SLC7A5, SMC2, SMC4, SND1, SNRNP200, SNRNP40, SNRNP70, SNRPA1, SNRPB, SNRPD2, SNRPD3, SNU13, SNX3, SORD, SPCS2, SPR, SPTAN1, SPTBN1, SQSTM1, SRI, SRM, SRP14, SRP68, SRP72, SRPRB, SRRM2, SRRT, SRSF1, SRSF10, SRSF3, SRSF6, SRSF7, SSB, SSR1, SSR4, SSRP1, ST13, STAT1, STAT3, STIP1, STOM, STOML2, STRAP, STT3A, SUPT16H, SURF4, SYNCRIP, TAGLN, TAGLN2, TALDO1, TARDBP, TARS1, TCP1, TECR, TES, TFRC, TGM2, THRAP3, TIMM17A, TIMM17B, TKT, TLN1, TMCO1, TMED10, TMEM126A, TMEM165, TMEM167A, TMEM33, TMEM43, TMEM97, TMPO, TMX1, TMX2, TNPO1, TOMM22, TOMM40, TOMM70, TPD52L2, TPI1, TPM3, TPM4, TPR, TPT1, TRA2B, TRAM1, TRAP1, TRIM16, TRIM28, TRIP13, TRMT112, TSFM, TSPO, TTLL12, TUBA1A, TUBA4A, TUBB, TUBB4B, TUBB6, TUFM, TXN, TXNDC17, TXNDC5, TXNRD1, U2AF1, U2AF2, UBA1, UBA2, UBE2I, UBE2L3, UBE2N, UBE2V1, UFC1, UGDH, UMPS, UPF1, UQCRC1, UQCRC2, UQCRQ, USP14, USP5, VAPB, VARS1, VASP, VAT1, VCL, VCP, VDAC1, VDAC2, VDAC3, VIM, VMA12, VPS35, VTN, WARS1, WDR1, XPO1, XPO5, XPOT, XRCC5, XRCC6, YARS1, YWHAB, YWHAE, YWHAG, YWHAH, YWHAQ, YWHAZ, ZMPSTE24, ZNF207, ZYX
